Gene lists read by software from the paper's tables and supplementary files (Rummagene). Names were converted to human gene symbols, whatever the organism studied; row order is not kept.

Genes (2085): LRRC19, TIMP3, CIDEA, BMP2, CASS4, AKAP14, RALGPS1, IER5, APOA5, CCL8, TNFRSF1A, ERICH5, URB2, GIN1, FAM50B, OR2A7, NR4A3, LRAT, ZFAND2B, FGD6, SCG3, ELMOD3, TACC3, PPP6R2, SV2C, SOX11, PRRG2, UBE2T, GFRA1, ZNF121, PDE11A, OR2S2, SLC35F1, PPP1R10, NFIL3, HS3ST3B1, RBMS1, GRAP, TNFRSF10D, F3, ZFYVE27, SLC35G1, ZC2HC1C, DIO2, PDPN, PACC1, ACER1, RPS6KA5, FSTL3, EMP1, GAGE2B, IL9R, CCL7, ZYG11A, PHLDA1, MAMDC2, AGBL4, KCNE4, SMIM3, UGT2B11, NBR1, HYI, IGFL3, YPEL2, TCAF2, FSCN3, PMM2, MSH2, SALL1, CBX4, PIM3, RNF43, SLC16A14, GSTCD, PITPNM2, H3C13, SLC8A3, SMIM11, CES3, EID2B, TCEA2, ZNF385B, MAP3K14, NUDT11, VASN, DPPA3, GRM8, TDRD3, ADCYAP1, ZNF331, MAP1LC3C, NOP16, H2AC20, CCN1, BTNL3, ITGB3BP, ZBTB21, EHMT2, PCDH20, ANXA9, PLAT, SERPINE1, CXCR2, H3C2, DSG1, OR1L3, SOX3, INCENP, XYLT2, CDKL2, TEX14, FOXC1, DOLPP1, NOD2, ZNF688, MACROH2A2, FABP6, ANKEF1, VPS37D, GAGE2C, KNL1, RETNLB, ADTRP, HMMR, MAP3K8, GMNN, TMEM42, OSR1, ZNF280B, PAOX, GAGE7, BBS4, CSRNP2, FNDC5, VCX2, RRP12, KIF13A, ARL5B, CARD9, LILRA5, SNRNP25, U2AF1, MTUS2, DUSP21, CDH23, SHD, FAM178B, TMEM92, P4HA1, ANGPT4, OR7D2, GHSR, NFE2, MAK, ANKRD45, KRTAP5-2, ANKRD29, OR5B12, CCNF, GHRH, HTRA4, RND3, FANCL, ADAMTS1, MXD1, PLXNA3, TBX15, TMEM169, CLDN14, RGS2, PRF1, IL15RA, GRAMD1C, CYB561, NKX2-1, RSPH9, ZSWIM4, ZNF765, UPP1, RMI2, CPA4, FAM163A, PRUNE1, ANXA2R, BPIFB1, RANGRF, MUC17, PTPN1, RRS1, PPP1R1C, SELL, HDAC8, ETS2, CDCP1, C9orf72, PRAMEF6, PALS1, AACS, CHRDL1, ABL2, PPP1R15A, BDNF, SDHAF3, TGFBR3, RAD51, CD19, GPR32, FLNC, MAMLD1, IL1B, POTEH, RSPH4A, MRPL28, OR4F21, SERTAD1, ZNF165, GJB1, CD8B, LTB, PMP2, FAM187B, B3GNT6, TMEM182, TRIM14, OLR1, TBC1D3G, GAGE12C, ZC3H13, GH2, OR6Q1, THBS1, LRP4, FAM53A, OR5H6, UHRF1, MPLKIP, H2AC14, H4C2, GYPE, ETFBKMT, HAS2, PIK3R2, POU4F1, GINS2, ZNF658, BCL3, NTN5, BAIAP2, FOSB, ZFP90, LGI1, LRRC74A, OR6C1, RBM38, TYMS, ERCC8, LSM4, PRAME, ZNF219, UTS2B, CNTNAP2, SEMA6D, KIAA0040, TNXB, TRIB1, GPRC5C, HOXD13, CCDC51, SULT1A2, SCNN1B, KLK7, CEBPA, DDI2, MATK, TRIM69, STK17B, SLC26A1, ACE2, NWD1, OR51V1, CNGB1, TRAPPC14, CHSY3, GPR3, PFKFB3, GOLM1, HTR3C, ASIC2, ZNF365, UBL4B, SGK1, SWT1, KCNJ10, WNT3, BCL6, SSX2, NUPR1, LRRN4CL, GPR179, TBC1D13, RFX7, UBL7, ELMOD2, IGFBP1, TPRKB, GPR27, KL, SOX17, CDC42EP3, CLCF1, ERCC2, SFN, TMEM158, UMPS, RASD1, ZNF652, ZC4H2, CCDC9, TSPYL2, HDHD3, DAO, FBXO2, NLRP2, EXT1, FFAR2, CES5A, GRAMD4, FAM90A1, OR2J3, GRIA3, RPS6KA1, SLC23A1, KLHDC7A, PPP2R2B, ARID3C, ENHO, TRIM51, UBXN11, EDN3, ATP23, OR4F5, TMOD1, ATF3, ITLN2, P2RX1, PDGFRL, ING2, TBC1D14, RSPO4, MLKL, BEST3, OAZ2, SMOX, ZNF74, CYSRT1, MPPE1, VCAN, IL20RB, CD200R1, NINL, PLA2G2D, EOMES, OR8K5, OARD1, PRAP1, PIR, CRYM, FPR1, TUBB6, NOX1, SPHK2, SNX20, TNFSF14, PSG1, PRUNE2, PROK2, KRT33B, WDR4, PMP22, ZNF33B, DMRTA1, DGAT1, MAST4, PRSS3, CCDC150, MYH11, IRS2, SYT12, CXCL11, KIF23, HAS1, PLA2G1B, HDC, ATF7IP, DNAJC28, HAVCR1, CAND2, SRSF12, MYPOP, ACCSL, SQLE, CYP7A1, PTPRE, MIDEAS, SOX2, SLC5A1, IZUMO2, QPCT, TMEM270, KDM4A, SMIM8, CALML4, APOL2, ALDH1A3, HOMER1, GALNT3, FGF9, TPRA1, SIGLEC14, DUX5, ZNF605, NUAK2, SAMSN1, SLC3A2, SPMIP3, PATE2, IFNL2, PATZ1, RASL10A, DUS3L, NLGN3, PAPPA, FCGR2A, P2RY11, RNASEL, ITPRIP, OPRPN, ASIP, PFKP, OXT, MFGE8, HSPA2, STON2, SLC29A1, NIP7, HAP1, PDP2, CYP2D7, FCAR, S1PR2, ELFN1, MCRIP2, CLEC4D, LILRB3, ZNF460, H2AC6, AVPR1A, MTRES1, CFAP69, HBB, COQ3, ARMCX6, CA4, PPARGC1A, LTBP4, HNF4A, SKIDA1, BMP4, BTG2, AKR7L, NOL4, CBX2, SOCS1, CD163L1, GADD45B, LYPD5, AMACR, GSDME, WT1, MTNAP1, FGD2, SEMA4B, RASL10B, PODXL, PCNA, NADSYN1, MPHOSPH9, PDCD7, SPINK7, LRRC3, LRRC8B, FBXO6, BAZ1A, TIPE2, KCTD14, SFTPB, MCF2L2, PSMB11, TMEM9, FAM124B, BCL2L15, IL33R, FAM107A, DDX21, OR10P1, TRAM2, STARD10, PRAMEF18, MCMBP, IL18RAP, DFFB, ARPP21, ZSCAN26, HHAT, ICAM4, LRRC45, UGT2B28, STEAP4, PRM2, EEF1AKMT3, TUBA3E, CDK5, OSGEPL1, TNR, TBC1D26, CDKN1A, NLRP5, DYNAP, NNMT, NOTCH3, DEPDC4, PLA2G3, SV2B, SPSB1, OR4C15, ZC3H8, METTL18, CREB3L3, SLC8A2, NOG, OR5H15, VIL1, GARIN1B, DAND5, FRMD7, STON1, PIM1, NMNAT3, LINGO2, METRNL, ANKRD30A, FAM9B, KRTAP3-2, RGS4, GIMAP2, CD7, COLQ, RMND1, NHLRC1, KLF4, CHST3, KCNN2, MAL, MSRB3, LRRC75B, GLDN, RGS16, NOS1AP, NECAB1, ZNF429, IFIT3, CPOX, C2CD4A, ACSF2, CDHR4, KIR2DS5, MIXL1, TMCO2, IGSF3, IL20, TADA1, ABTB3, LSM14B, NRG1, FUT5, FOXO3B, DIPK1B, LMOD1, OR2F2, MT1B, MTRFR, SHARPIN, CD8A, ERF, RASL12, HSD11B2, COMMD9, CACNG7, METRN, TMPRSS11E, LSS, OR4C13, CNPPD1, ITGA10, CLEC5A, PRKCZ, OLFM2, CXCL1, TPM2, TLR7, PHYHIPL, SLC11A1, COG4, CD276, OR4K5, ING4, CXCL5, GFPT2, TP63, MIDN, BTD, FREM2, GUCA2B, ARL17A, CMTM2, SPATA31A5, CXCL2, FAM47E, GTF2IRD1, ADISSP, NPS, KLK13, FXYD3, CD83, S100P, SYT7, ACOT8, MMACHC, MAFF, KRTAP17-1, ASTN2, ZC3H12A, OR8D2, KIF22, OR6C3, DEFB109B, NUDT16L1, ZNF821, NR4A1, RNF214, ZNF182, AGAP6, STX11, CRISPLD2, FADS1, C5AR1, SP5, ARSF, CD3G, THBD, NPR3, TP53I3, RGCC, SETD9, ZNF446, SIK1, DET1, FBXO24, MRAP, SPMIP9, CLDN7, CSTA, SCGB1C1, IFT27, LY6G5B, MB, IL36B, CHL1, MYADM, KLK3, GPR142, TRAF3IP2, CCDC148, IFIT1, TIPE3, ARMC6, SOCS3, ZMYM3, JUNB, ACTG2, CCDC34, PPP4R3B, LIN28B, C11orf65, NAA15, KLHL15, TCAP, MOGAT2, TRHDE, ANK2, MAF, SYNPO2L, SCG5, MAD2L1, GULP1, LRIG3, PHC2, FBXL17, ABCC1, PLAUR, PRLHR, DEFB118, TOR3A, ENO3, WASF3, CRYGA, GPR4, SS18L1, MIEF2, NLRP7, SEC14L2, GAB1, IL10, PAQR4, HEATR4, CCDC9B, ADAMTS16, DMTN, WFDC3, S100A9, NR4A2, MLYCD, SLC6A12, NRIP3, NTM, INHBE, RTP4, APLP1, TMEM71, SCN7A, IFI27L1, ADORA1, NUDT6, TBC1D3B, TFB1M, TRMT9B, HDAC11, NUSAP1, POLR2L, HSPA1B, KIR3DL3, ZNF597, CRYAB, SCGB2B2, CCDC167, SOWAHB, MRGPRX3, TEF, AKIP1, RAB11FIP3, ZBTB16, AKR1B10, FMO1, ELSPBP1, CCDC86, EVA1C, GAGE12B, FCGR1A, LIN28A, SH3TC1, ZNF311, DYNC2I2, FBXO8, MLF1, FNDC4, SIRT4, MYL6B, LGALS4, FZD1, ZNF93, MEOX1, ZNF695, SLA, XAGE1A, IL4R, USP17L2, CUEDC2, SLC22A25, IL2RB, AGR2, DDO, PRRX1, FNDC9, ALOX15B, SLC68A1, ZNF28, PLD6, KLHL3, MC2R, GSTA4, NLRP4, RNF152, SFI1, VSX2, TMEM177, RSAD2, ZNF805, POTEE, DHODH, TUBG1, LRRC31, FHL2, BOLA1, PRKAB2, ANKRD39, CRB3, ZNF441, NDC80, PKD2, IFI27, OR2G3, CTAG1A, NAP1L3, RBM44, CCDC121, FAM184B, BAG1, GLT8D1, H1-1, HNF1A, DPPA2, SLC22A4, MVK, H1-5, MICA, RGPD5, POMZP3, ASPHD2, KRT24, VDR, FRK, UGT8, ADAM30, DUX3, IRX2, LATS2, NCAM2, DAOA, IL24, ABCC6, USP18, DHRS13, ZFPM1, TNFRSF12A, BEST2, BAD, LMO2, NKG7, ZFTRAF1, PTGER3, SERPINB2, NR1D1, USP30, ZKSCAN4, BRCA1, MCM2, ACVR2B, CCL3L3, ZNF33A, PRR20B, SLC5A8, IL27, TMEM139, JAKMIP2, PASD1, KLRF1, KCNQ4, GJB3, ADCY7, PPEF1, ZNF248, ZNF606, ANKS4B, CASP8AP2, TNFSF10, GLYATL1, PNPLA3, MIF4GD, BTN3A1, MMP19, KCNH6, TM7SF2, H2BC3, OR5V1, ASTE1, PRKAA2, STIMATE, ELF3, ATP6V0A4, NOCT, NHEJ1, STUB1, CENPK, PTTG1, H2BC18, OR4A5, CD274, CTLA4, NPM2, KALRN, FJX1, H6PD, RASSF2, HAUS1, SLCO4A1, KLF6, SLC5A9, GPRC5A, XKR4, PXMP4, ZNF843, ALDH3B2, PDLIM3, CCDC68, TIGD2, PIGF, ICA1, ANGPT2, GPR63, THRSP, SSX3, PGAP4, C2CD4B, CEBPD, GTF2IRD2B, RET, GNLY, C8orf48, FANCD2OS, MS4A12, MEGF11, SAYSD1, OTOP1, UCK1, MCAM, CHAF1A, CSRNP1, PTGS1, OR4F17, CHRNB1, PLP1, ITPR1, TTPAL, ZNF253, TRPM1, SERGEF, OLFML2A, CREB5, OR14J1, HSDL1, MOCS2, NOL3, CBFA2T2, YIF1B, LRRN3, ARGFX, TEAD4, ALOX5AP, MVD, AGO2, C3orf52, IFT52, NCS1, SRF, MOGAT1, CKMT1B, PRAMEF15, CYB5R1, OR4F29, EFNA4, ZNF30, SOCS2, PPAN, ACKR3, BOK, FOS, SLC35F3, CCR1, ZAN, ST8SIA2, HOPX, SMO, EPS8L2, TBX10, ETV7, USP49, AGPAT4, MAP1LC3B, TREM2, NEIL2, MMP9, DGCR6, BEND3, UGT2A2, SIRPA, SAC3D1, BLNK, NUTM2G, CCT8L2, FZD7, ZNF367, TMEM187, HAND1, RHOB, RND1, HMOX1, FAM43B, CDHR2, CCDC127, GPRASP3, FRG2B, ISG15, SORCS2, MOB3C, BATF3, RAB3IP, SLC1A3, ATAD3C, CALN1, FICD, IFNA14, PXT1, MYBPHL, TMEM80, FABP4, RNF135, ADAM12, PIGR, RSPH10B2, CSTPP1, ZSCAN2, OR2AE1, GPR146, SSX4B, PRDM14, DUS2, STRIP2, FIS1, TUBB2A, SPAG11A, PTCH2, CDH18, OSCP1, CDH4, STRC, OR4K13, SLC25A22, ZRANB3, TMEM63A, CABLES1, KLF10, SPATA18, CDH15, NXNL2, DENND2C, EHD4, PRIMA1, GAS2, PADI4, BARD1, TMEM242, HLA-G, THAP2, OAS1, ARFRP1, CXCR1, OR5H2, CHMP4A, CLCN5, ESCO2, ZNF674, BCO1, TMEM64, FAHD2B, FIGN, GALNT15, IKZF4, TMEM120B, FAM181B, EFCAB7, LILRA3, PCYT2, GFRAL, VEGFC, CAPN12, MMP10, NAMPT, EGR3, SLC12A1, DBNDD1, WWC1, DYDC1, SEC14L4, ZNF691, NDUFAF8, LSM5, IER5L, PDE6D, RIMKLA, STX18, AHRR, ZNF784, ARHGAP6, HECTD2, ZBED8, RGS1, OR4F3, PARD6A, KCNK1, IL1A, TTLL10, PRXL2C, ZNF462, SPTLC3, OR1M1, GAGE12E, JUN, SNORC, PALMD, TLN2, LAGE3, PLSCR1, ZKSCAN8, ZGPAT, PPIL4, REEP4, MBD3L5, CSRNP3, ATP5MK, LRP8, SLC7A1, IL4I1, CCNT1, TRH, TK1, H3C3, AQP11, MLIP, GBP5, NXT1, NEB, IRAK1BP1, LYRM2, EDDM3B, SPACA5B, ADIPOQ, FBXW10, ADGRG3, SCRN2, LRRC20, CLEC4E, CA12, FOXD2, ACSS1, AGPAT2, SPRY4, DNMT3L, RPGR, IGFL4, PTCHD1, TEX28, RASL11A, CX3CR1, PLIN1, UNC5D, AP1S1, TICAM2, PSPH, H2AC21, ATR, CD300LB, B3GNT5, CBLN3, MNT, INHBB, CLGN, ST8SIA5, KBTBD7, NOS3, GMEB1, BEST4, LCK, ANKRD1, CD247, ALDH3A1, MAB21L3, AIRE, MTHFD2L, HAPLN3, MYORG, CLDN3, TYSND1, TFAP2C, FOSL1, MEP1B, B4GALT2, NHLH1, KRTAP10-10, SYTL5, SULT2B1, SAA1, P2RY2, VPS8, CPLANE2, HIVEP1, PACRG, SLC4A8, PNRC1, LALBA, DDX31, ZNF177, APCDD1L, AXIN2, NCOA7, ZFYVE19, SSUH2, TAGLN, MSX1, PTX3, TBX3, MDP1, ANGPTL4, ZNF835, BIRC3, TRMT11, RABIF, ABCC4, GAD2, IARS1, FPR2, SH2D4B, PLEKHH3, HLA-C, PSG4, BLOC1S5, CIART, PPFIA2, ZFP36, POGLUT2, LRP2, EDAR, ACBD7, FOXO1, VNN2, EFCAB13, NIBAN1, KIR2DL3, PHOX2B, TIPARP, FGR, EPOP, CALCA, ART4, TP53TG3, GLIS3, TFIP11, PRDM8, OR2B11, FAM89A, ZNF595, CNTLN, FBXO27, NAGS, SEC14L3, PTX4, SPINT2, HTR2B, CACNG3, RPRD1B, CDKN3, BRSK2, CNPY1, EFCAB11, ADGRG1, CCDC57, ETAA1, SH3BP4, PRDM12, SIMC1, TMEM37, KRTAP11-1, DEFA3, MREG, RAB3D, TCFL5, UNC119, RALGDS, SLC17A4, DNAH9, CDT1, MARVELD3, KIR3DL2, OSGIN1, AMOT, IGFBP2, SPATA3, GPAM, CAMK1, NCR1, NLGN1, KIAA0232, H2AJ, ADM, SLC26A6, SUPT20H, CNN2, LIN7B, AURKA, MT1M, ADSS1, IRF1, NEDD9, PRAMEF7, APOBEC3A, ADCY10, GIMAP1, SPC25, CLEC1A, ZNF780B, PAQR7, ACTRT3, CTSG, HRK, KLF5, ARMCX2, MESP1, MND1, GRM4, CENPQ, MCM5, PTPRH, CREG2, STC2, NLRP12, YPEL1, AJUBA, SMAD6, SNX7, SBK2, DYNLT5, ANTKMT, PCDHB9, UBALD1, RAX2, DNAH10, SLC19A1, SBNO2, TSPAN17, STAG3, EPB41L5, C19orf44, FNBP1L, SEMA3C, ASCL2, NOS1, OR51F2, POU5F1, ID4, BYSL, MAPK4, EPHX3, NMRK2, PIN4, SOWAHA, FADS2, DIP2C, RBBP8, SMIM7, USP43, DTNB, BPIFC, FGFR1, CGB5, DUSP8, ASAH2, NUFIP1, ZNF226, DEFB106B, LYG2, BCL2L10, NIPAL3, DRD3, LIX1, VPS45, FRMD6, ESPNL, P4HA2, LPAR1, MRGPRF, NUP210L, ITPKA, TMIGD1, AFP, NPTX2, OR5AK2, RAB43, NCAPG2, ZNF214, COL5A3, OGG1, TNFRSF13C, PRELP, SOX7, BCAR3, H2AC17, RNF5, TEDC1, IL2RA, EPHA1, CD3D, SMARCD2, ACBD4, TMEM86A, RSPH6A, ZMAT3, HCAR1, E2F6, SPATA13, ACSM1, C1orf53, RGPD1, BACH2, SLC25A34, MMP2, OR2AT4, HERC6, ING1, CT47A6, GCNT3, TMEM74B, CD160, DPYSL3, IP6K3, ZWINT, FMC1, SMTN, KANK3, RASIP1, ELOA2, SNAPC2, MAP1B, KLHDC8B, ANKRD50, MYO18B, CDC45, C1QL4, ZNF273, RBPMS, ASF1A, FIRRM, CEP44, SERPINB1, EFNA5, HYAL2, PKIB, KRT80, SLC25A23, NKD2, STX17, STK17A, APOL3, CRYAA, ELAPOR1, METTL1, GPX2, SREBF1, MAGEA10, POLG2, SLC7A6OS, ISM1, KRT222, ATP2B3, DIS3L, LGR5, ARL4D, TFRC, HBEGF, SH3BGR, NR0B2, PLEKHF1, SIM1, H1-4, C7orf25, RBM43, ZNF524, FAM216B, CADPS, DBH, LRFN5, APOL1, TRPV1, DYTN, LIPN, GABPB2, KCTD8, TMEM14A, CPEB2, CHRNA10, MPIG6B, EEF1A2, SLC23A3, ZNF616, MTA3, ACP5, CDH19, EMC9, CCL4L1, TMEM45B, PRR23A, GCK, KLHL27, DTX1, DGKH, CGAS, STC1, RAD1, TTC8, SLC38A1, APOD, OR11H12, OR2L8, SLC25A42, VAMP1, UNC93A, KCNJ1, KRTAP13-1, SENP8, SH2D7, CYP2F1, CHST6, GDF5, PNLIP, ZFP1, TMEM106C, PPIP5K2, BUB1, MT1A, CNN1, TMEM145, ZNF70, GAGE4, SGMS2, IL1RN, EI24, MANBA, HIGD2B, ZFP62, SLC22A11, NPFFR2, PRDM7, SIPA1L2, OR10V1, SPMIP6, PIP5K1C, TMEM201, HOXB2, MIGA2, LAMA4, RIMKLB, LYRM9, IRF2BPL, OR4A15, CXCL9, PDZK1, TNIP3, IFIT2, C19orf25, GNAO1, DEFB130A, GLTPD2, KLLN, ADAMTS4, CHAT, DYDC2, YRDC, GAGE12J, ELL, COQ10A, FGF14, FOSL2, S1PR3, CA9, TGFB3, EGR1, TMEM98, IFT25, PPP1R3B, CCL2, ICAM1, EDN1, S100A8, CD9, FUOM, SYCP1, CYP11A1, AHDC1, CMTM4, CHST9, USP28, EYA4, SNTA1, SMN1, KANK4, CACNA1G, CCNQ, ODAD1, OR4K2, CACNG5, ETV3L, C3orf18, OXCT2, OTOP2, NUP98, YBX3, KLK4, BCL2L11, GABRB1, NFKBIZ, GML, DEFA1, LIF, DKK4, TMEM79, H2BC12, RLBP1, JOSD1, AKAP12, IRAK3, ARHGAP8, TPPP2, GFRA3, QDPR, MYOM1, ARG2, VPS37B, LONRF2, IL17RE, AKAP19, MORN2, EPHA2, MEST, BIVM, MYC, CCL3, RNPC3, GPER1, LCN2, KLHL12, FCGBP, MAGEE1, DNASE2, RPL7L1, MB21D2, NAPEPLD, IFFO2, DBI, IQCC, TSACC, CBX8, GLIPR2, SMAD7, PTGER2, RAG1, LRRC37A2, SOD3, ZNF878, POTEB, BMP5, HSD3B1, CYS1, HOXB5, SNX29, ASPM, CORO2A, MMAB, P2RX6, MAB21L4, EBF1, TSHR, MTMR4, NETO2, CYP26A1, VWA7, KDELR3, DNAJC27, MKX, CT47A7, RHBG, GSDMB, DNHD1, PTK6, KCTD13, MOGAT3, B9D1, RETREG1, MYL5, AKTIP, PEX10, WNT5B, PHLDB1, JAK3, MMP3, PIANP, SPON1, CISH, TMEM268, H4C5, MGP, CENPU, CHEK2, MED11, KLB, BAGE5, BBS10, B4GALT1, CH25H, RASGEF1B, PRADC1, MGAM, CCNG2, PRR22, OSM, C2orf66, KANK2, ZNF627, CATSPERD, GRHL1, RHOBTB1, TBC1D19, IDI2, FAM168A, POM121, BCL11B, CTCFL, CETN3, RTP3, RPP25L, ANXA3, SEC14L1, MEMO1, SLC26A8, PRPH, LAMC2, KBTBD3, PCDH18, ORAI3, LONRF3, HPDL, SLC9C1, NOXRED1, ROM1, TRIM15, COL9A1, PIGV, MAMDC4, GPR173, CCDC62, BAG3, NLRP11, CSF3, HCN4, FAM90A7, MUC4, CCDC74B, PNLIPRP3, NQO2, SKAP1, ETV3, RFX2, ARL14, GZMH, ERN1, NDUFS4, NBL1, SAMD3, XPA, NCR3LG1, ADRB2, TAS1R1, PLA2G10, PLCD1, SLC2A3, ABHD8, VCY, SLCO1A2, CXCL6, SULT1C3, ARAP2, PLD1, UPP2, SDC4, GPLD1, SERPINB9, DDR2, OR2M5, FILIP1L, DNAH5, SORCS1, KLK8, GPR183, S100A12, DPP6, TNFRSF8, AGFG2, ZNHIT3, PRAMEF20, NANOS2, CIT, PLLP, HELB, POU4F3, TSC22D2, CXCL8, SSX1, SPAG11B, TBC1D7, PRPF40B, NAT1, TM4SF1, CUEDC1, PADI3, SLC22A8, EEPD1, ADH5, ADAM19, ADAMTS5, PCDHGA3, KLF11, FAM117A, OGN, HAPLN4, WNT5A, ELOVL1, ZNF112, FOXQ1, TACSTD2, DBF4B, PELI2, ATP8B1, NRG4, ARHGEF5, C1orf74, MMP25, KCNK5, STK31, CREB1, HTATIP2, ZFP36L2, GFOD1, TMPRSS2, NFKB2, RBM14, PTPRCAP, RTL9, HIF3A, CKAP2, ZNF804B, CACNG6, LMNB1, CACNG2, BRF2, CDK5RAP2, MIOX, GDF3, APOLD1, OSMR, ALOX12B, CENPO, SDHAF4, FAM131A, SLC16A13, MTHFD2, RABGAP1L, SPANXA1, MICAL2, VSNL1, PTGS2, PPRC1, KDM8, SYBU, NR3C2, ODC1, MCEMP1, HDAC9, ATCAY, PLEKHG6, ELN, ARID5B, ZNF823, PPL, SLC35E4, RAG2, PSORS1C2, OR1L4, C1QTNF1, PDE4B, PDE6A, SLC1A7, INVS, TRIM74, TRIM55, ORC6, LDLR, DEPP1, H2BC11, COL9A3, CATSPERG, SIRPB1, SRGAP1, ADGRE3, GEM, IER3, GRM3, HNRNPU, ERMARD, LARP6, NLRP9, SYNE4, PRR20C, SYNE3, SPATA6L, UNC119B, GPM6B, FAM149A, DLGAP4, ILKAP, PEG10, FRAT1, UBTD2, GAGE5, RAPGEFL1, COA8, SACK1A, TNFAIP6, BCL2A1, TMEM233, MAL2, ME1, TMEM185B, KCNC2, PLCB3, LAMA1, IL17RD, GADD45G, ARHGEF16, ECPAS, FOXP1, PELI1, CYSLTR1, DEFB126, IFNL1, CDC7, SLC44A4, HSPB6, SLC25A26, NAT2, POFUT3, KYAT1, C11orf52, CLPS, HAL, TTC31, CYP27B1, LENG9, HEXIM2, TRIM7, TARP, RELB, SLC20A1, CIMAP1C, ZC3H11D, NPHS1, EML2, SCGB1A1, ELMO3, SEMA4A, RAD51AP1, KDM6B, SYN1, SLITRK1, TIFA, GPD1, NTRK2, ISCA2, COL15A1, SDK2, GATA6, GALT, TPD52, PPIAL4G, GJA1, GAGE12F, B4GALT5, MAGEA2, RBP5, OR52B6, CCL20, TNFAIP3, AMER1, DBP, SINHCAF, H2BC21, CCDC190, SLC5A12, ITGB8, IL13RA2, PPP1R3C, GZMA, NFS1, HSF2, DNAJA4, GGT1, IL6, CD244, TBC1D2, ABCG8, SERPINB8, RANGAP1, CYB5R2, ITGB7, SPDYE1, TMC7, FAABTP, ANKRD55, RP1, LIMK2, SZT2, TMEM252, MYBPH, SLITRK3, SLC5A7, CRIPTO, PLAU, PDZD9, H4C14, FUT3, EFHD1, TPRX1, TNIK, OR52I1, CDC50B, KLK2, FAM222A, PPP1R16A, CYB561D1, MAEL, MBD5, DAB1, C12orf76, LHFPL5, HYAL3, CIB3, MEI1, CRYBA1, RPL39L, TSPAN16, TYMP, TLR2, PDIK1L, SLC14A1, KLRD1, NOLC1, RAB26, TRAF7, SELENOV, ANXA13, PGM2, AAMDC, CEP120, POLE2, TCP11L1, MGME1, B3GALT1, CXCR4, RTL10
Column: mmc1.xlsx-Table_S1_R2_8_GSE89632_DEG_all-Table_S1_The_differentially_expressed_genes_in_dataset_GSE89632

Genes (1744): PDLIM3, SIGLEC9, LAG3, APOC1, THRB, SLC18B1, IRF5, ARHGAP22, TLCD4, THY1, FOSB, IL1B, NEURL3, CNTN4, AMIGO2, PIM2, ACAP1, ACRBP, CDCA8, MGST1, CLEC7A, MAPKAPK3, ABCC3, GSTM5, CD86, NAV2, CCDC154, CXCL10, CLEC4A, PSTPIP1, RUNX3, SYNM, CYB561, PAG1, GDF10, PRXL2B, TSPAN2, TTC32, DUSP6, GREM2, LPAR6, IFI6, RAB9B, KLK1, CEBPE, CD68, JUNB, TRIM65, SCX, LIMCH1, ACP5, CSRP1, KCNJ3, CPNE7, TPST2, SGK1, IGLL1, ADAP2, MAFF, NR1D1, ZEB1, CNTN1, SUSD5, PRR5, SDC4, FHAD1, RBPMS, CDT1, CASZ1, FREM1, FCGR2C, HRC, PYCARD, HBQ1, ARRB2, SPAG5, BCL2L11, SORL1, ADAMDEC1, HECW2, ADRA1B, ATP1B1, MFAP3L, HMBOX1, CKB, CYP2S1, LILRA2, IFIT2, ADISSP, PTCRA, ABRACL, S100A10, CXorf65, RIN3, EMILIN2, HOXB6, CERS1, CBX2, PARVG, CD84, ID2, PNPLA3, HLA-DRB1, RASSF3, DMPK, KRT14, GPR132, CDC42EP4, MZB1, ARHGAP45, GPIHBP1, NNMT, SPP1, MYOM1, ADGRF5, SCO2, TAFA5, OLFML2A, IL27RA, GPSM3, PGR, KCNMB1, PPP1R3C, SLAMF8, PTPN22, LHFPL2, PKD2, RASSF8, SLC2A6, TSPAN15, VIPR2, PARP12, RGS18, GALC, VENTX, ZAP70, HLA-DRB5, IL32, CPE, STK10, NIPAL3, ADA, SHANK3, RPA4, OMD, RASL12, KRT31, GPNMB, DUSP26, MXRA5, PPP6R1, NXF3, RAB11FIP1, FOXL1, PALM, SBSN, HPGDS, NCF4, RHOB, GINS1, CCR2, GAS1, GRAMD4, TIMD4, ABRA, PPM1B, GULP1, DDIT4L, ELL2, LASP1, SCHIP1, EFHD2, FKBP15, CAPN15, PRSS56, DOCK8, RAC2, RIPK3, FHL5, FAM53B, MUSTN1, MYD88, HMOX1, RHPN1, CTSD, OSTF1, HS3ST1, SPEN, CYP27B1, MAP1B, BLNK, MAOB, LEFTY2, RNF135, PDZRN4, ECM1, APOBR, HLF, STBD1, GJA4, PLAU, ARMC7, DDAH1, TGFB3, ROR1, VASH1, CARD8, CMTM3, PCOLCE, FOXC1, HPR, SLC39A8, MBOAT1, S100A8, PVRIG, PLCB4, ANPEP, BAX, DOCK4, ADM, IFIT3, LIMK1, TES, BEX5, IL4I1, MCOLN2, STMN2, RGS14, TMC8, PLPP4, CTSL, CSTB, TMEM44, IFI30, CNN1, TBC1D10C, SHISAL1, MAPK13, TSKU, KRT16, VCAM1, WFDC1, PAPLN, POTEF, RAC3, LGALS9, DMTN, TPM2, SHTN1, S100Z, PACC1, GPR171, SPINT1, PCDH12, LAMA2, ADAP1, PPP1R9A, CYP4B1, FMNL3, NOXA1, NLRP3, TMC6, CITED2, FBP1, GIMAP7, DOK1, SCARF1, SLC11A1, PRUNE2, UAP1, KCNJ2, PREX1, LILRA3, NLRP12, RASAL3, FMO3, PAWR, ADORA3, SOCS2, KRT18, TMEM35A, FGD3, PRDM16, SMPD3, GRK2, MYBL1, TMEM132A, C3AR1, CD53, ALOX15B, PLCB2, MGAT4C, IFI44L, PACSIN3, RGS19, LPAR5, NCF2, MXRA7, HLA-F, CYBA, MPP7, PF4, GPC3, MFNG, SELE, TIFAB, ZWINT, SLC19A1, FHL1, TCEAL1, GUSB, KLRG1, EFHD1, IGLL5, GLMP, ATP11A, ABTB2, GARIN5A, SLC67A1, CASP1, SRPK3, OCA2, RAB42, BCL6B, PTTG1, ZMIZ1, LRRC55, NRIP3, ATP8B4, APBB2, GIMAP1, CTSA, DPT, KYNU, IGFBP1, RASSF2, ANXA8L1, SOST, CD40LG, FOS, BAMBI, CDKN2A, ERBB4, TDO2, ITM2C, RNF115, LIFR, ARAP3, DACT3, ZNF385A, OXCT1, CAB39L, RERG, APCDD1, NKG7, PTGFR, TPPP3, PLA2G2A, HDAC10, NPR1, MYO5A, UAP1L1, CD28, CFL2, LILRB1, CLEC5A, OSBPL3, MGAT4A, ZBP1, CACNB2, PXDC1, TNF, TM4SF19, NPY1R, ATP6V0D1, LRCH2, CHODL, CKMT2, RNF125, PARD3, HCK, RNPEP, DOK7, CXCR4, RELT, PYGM, ATP6V0C, HMMR, PLS3, LPP, BGLAP, IL11RA, APOC2, FAM43A, ADORA2B, WFDC3, ICAM3, LGR6, SH2D3A, NCEH1, FGF2, SEZ6L2, SEL1L2, DGKD, VPS18, CHST15, SCARB1, EPSTI1, CD163L1, SRMS, HBB, SLC49A4, CENPU, ASPN, IL16, RCC2, HLA-DRB4, ITLN1, MT1E, GPR137B, C7, CIMAP1B, RBPMS2, ATP9A, NETO2, HBA2, NLRC4, SLPI, LEF1, OAS1, PNMT, ADPGK, CD3D, TASP1, RASGRP3, OLR1, TMEM61, HRK, AFAP1L1, CATSPER1, TMT1B, ARID3A, CYP27A1, PRKG1, PAK1, THSD4, H1-2, DLX5, BEND5, PRR5L, ASCL2, CD27, SIGLEC14, MLC1, PIK3CG, EVA1C, MYL9, CMTM7, DGLUCY, UBE2T, MYO15B, SEL1L3, RAB37, NBEA, PLP1, CD33, SHROOM3, GOLGA7B, EVI2B, FAM107A, CDH19, TCEAL2, ARID5B, FGF13, F11R, CSF1R, RPGRIP1, MEIS1, RAB7B, KLF9, DHRS9, GADD45B, H1-3, GALNT15, RAI2, CITED4, SSTR1, RGS5, MPPED2, MAOA, TMOD1, TRPV4, SIGLEC15, NPC2, CXCR3, PLD3, EGFL6, KMO, CCDC88C, AVPR1A, HSPB6, GNS, MYRIP, LAMP5, BMPR1A, OSM, UCP2, RASL10A, SLC4A11, CEMIP, HEXIM1, RASGEF1B, GIMAP6, BTC, SLMAP, CXCL9, TTLL11, MAN2B1, HLA-DQB2, C1QTNF4, LDOC1, TTC21A, ITGA7, TBC1D2, SLC36A1, EVI2A, CLN6, SHISA3, ACOT11, TIMELESS, SMCO4, COTL1, MYOC, GAB3, DAAM2, PLXNA1, CCL3L3, COL1A2, MICU3, MBOAT7, CRTAC1, CMPK2, BCAT1, MCOLN1, TCIRG1, LILRA6, CXCL14, HES4, HRCT1, MX2, TNFSF11, NGFR, PI16, MT1X, UNC5B, PTPN6, MMP7, CCDC88B, ARHGEF4, MACROH2A1, XK, PPM1F, VAMP8, HRH1, ST6GAL2, C10orf105, SELPLG, GSAP, APBB1IP, ZFYVE28, PPP2R2B, NFKBIE, GZMH, IGF1, MS4A14, NTN1, FILIP1L, GALNT1, HS3ST2, LCP2, HAVCR2, MS4A7, GGTLC2, GPX1, TCN2, SPEG, MMD, GNG12, CARD6, CLDN11, RNASE6, PRKCH, COL4A4, RBP4, GIMAP4, ERRFI1, CD209, SLC25A19, TNFRSF21, HLA-DPA1, FTL, ATP6V1B2, DCDC2C, MYO7A, PRKX, CXCL8, C1QA, MYOCD, INPP5D, TSPAN4, SMPX, CCDC66, RASD1, ANGPTL7, CTSZ, CYRIB, EFNB1, FPR1, TMEM100, TNFRSF10C, ALAS2, MYL2, BTN3A2, SECTM1, P2RY13, SH2B3, SLC49A3, GADD45A, HSPA6, EPHB2, PRDM1, OPLAH, TGFBR3, DCAF8L2, KCNN4, CX3CR1, NXPH3, TK1, ICOSLG, IL7R, KLHL6, CA2, ADAMTS1, ACKR5, POSTN, MYO1F, ALDH1L1, RCSD1, HTRA4, RARRES1, SIGLEC1, PTGER4, TMEM176A, ENAH, NUSAP1, MYEF2, SPOCD1, GRB14, SLC12A9, CHRDL1, MTMR14, CD6, IGF2R, IL10RA, POLD1, RTP4, ARHGAP25, CLDN23, ITPR3, MEI1, TM6SF1, LRFN4, MCEMP1, LPL, PRKCZ, TIMP4, JCHAIN, GIMAP8, SOBP, KCNMA1, BDNF, ADGRG2, CD74, LILRB3, OSMR, VSTM1, MTUS2, DES, MYH10, TAGLN, NFIA, PTPRCAP, IBSP, HP, STYXL1, MEDAG, AFF3, HLA-DQB1, PLBD1, KLHL42, TYMS, COL4A6, SLC22A3, CCN5, DNASE2B, MAP4K1, IL17B, DMD, DSC2, CPED1, LCK, CDC45, DGKZ, SEMA3B, CD247, PDZD2, ELN, SETDB2, C1QC, ADAM33, COL5A1, MAP3K11, GPRIN3, PBX1, LAMP3, OSR1, IGF2BP3, FGL2, SMTN, HEXB, FBXL18, ABCC5, LYPLA2, TRERF1, MNDA, SCAMP5, HTRA3, HDC, TRIM36, SIDT1, CIAO2A, PDE6G, GGTLC1, FHOD3, GFRA1, IMPDH1, CENPM, SNAP25, IKZF1, SGCE, CSF2RA, ZNF646, PLEKHM1, MMP19, ADGRL3, RHOH, PCDH11Y, INPP5A, AKAP12, TNNT1, TMEM26, RNASET2, MCAM, SPON1, C2CD2L, NUP62, NECTIN3, SPART, WDFY4, CHIT1, SAA1, ICA1, SMARCA1, CPA3, TRIM14, DPEP2, ZNF469, RGS10, GLA, CPT1B, NAGK, ACOT4, ITGA5, JAML, SLC7A8, EBI3, UNC93B1, ALOX5, STAC3, GASK1A, FXYD1, KRT79, HLA-DMB, C4B, DISC1, TLCD5, CCL7, TMSB15B, GALNT6, MSX1, NCF1, HLA-G, USP53, SIRPG, RTN4RL1, ABHD6, GPR160, KCNAB2, KLRB1, AMPH, SCML4, ABCA1, STXBP2, SYNPO2, NABP1, COL6A3, TP53I3, TAPBP, TMEM51, SRRM4, FAM180B, SSH2, GARNL3, GMFG, IRS2, NTN4, NPR3, TNNT3, ADRA2C, PKDCC, MT1F, TLR5, SELENOP, MAPK4, LUM, PCDH11X, HLA-A, BTK, CCL4, DAGLB, DEPP1, SRPX, DNASE1L3, PTP4A3, PLN, MGME1, NRP1, SYNC, AASS, ARHGEF26, CD300LF, LRRN4CL, ABCG1, NEDD9, SNCA, TEPSIN, PLTP, COXFA4L3, ZNF683, SH3BP5L, PPP1CB, GUCA2B, ICAM4, MYRFL, SNTA1, ASPM, CD52, FNDC1, IGFBP6, ATP6V1A, PHYHIP, FRK, CSK, FYB1, NCS1, SLC6A6, CTNNAL1, SEMA4D, RAB23, HVCN1, SMAP2, CCL3, CD2, SH3TC1, KCNJ5, CSRP2, MATK, ITGA8, FCGR3A, CARD16, HHEX, SMPDL3A, ID4, ABCA8, KCNE3, CORO7, BIRC5, TFCP2L1, MSRB3, NECTIN4, TBC1D3G, PTGER3, PDLIM1, RASSF4, CD14, AIF1L, PLIN4, HAMP, ATP6V0B, SLC68A1, CLC, CTSB, CEBPA, SIGLEC7, LOXL2, SLC4A8, SGCD, GZMK, MAF, CD37, PODN, PTK2B, TPM1, TFPI2, IL2RG, SBSPON, PHGDH, CALHM6, PDGFD, REEP1, SMIM10, KIF21B, TIPE2, SH3D19, P2RX7, SNAI3, PPP1R12B, TRIM25, C3, ITGAL, NLGN1, TLR1, SIRPA, HLA-C, LRRC8D, ANO5, DPP4, NAGA, CDCA5, PRCP, IL1RN, ADCY7, ACTG2, IL17RA, ZNF671, TOR4A, HPSE2, HEXA, MPP1, PDE8B, PIK3AP1, FBXO41, CKLF, LY86, TLR7, SLC40A1, VMO1, CRYAB, MTURN, MMP1, NEFH, RGCC, SNAP91, SDSL, NPNT, TPSD1, SLC16A6, PTPN21, HSPBAP1, TMSB15A, CD300C, CTSK, PTPRO, ABI3, FSTL3, DIO2, HEY2, RIMBP3, LARP6, HCAR3, CHKA, STAT1, CD8B, HACD1, TPM3, MRAP2, PSD3, BAG3, ADAMTS8, IQCJ-SCHIP1, ADAMTSL3, TMEM200A, FXYD5, PPFIBP2, ASGR1, OGN, HSD11B1, HBM, PDGFB, SNX10, HLA-DRA, GPR68, KCNAB1, CCNB1, CYB561D2, RAMP1, MS4A4E, CCDC142, ACE, NAIP, TECPR1, HAND2, GPR65, HCLS1, CSF3, SYNDIG1, BAG2, WIPF3, PTPRE, FLNC, NR4A3, AGAP3, SH2D3C, SP140, PID1, HJURP, SLC15A3, CSF3R, THEMIS, REC8, MMP9, NCKAP1L, KCND3, CCL5, PTPN18, ARRB1, TIAM1, DDIT4, FCN1, SMAD9, HOMER3, TMEM229B, PLA2G4C, KCNA5, ARHGAP30, GBA1, CORO2A, ADAM8, PGD, TREM1, DIXDC1, PDE10A, GRK3, AIF1, SPI1, FCGR2A, BMP2K, SLAMF7, POPDC1, VASN, MS4A2, CCDC170, PCLAF, DHX58, CNIH3, APOBEC3G, ASB16, PLXNC1, DENND4B, AOAH, ADGRD1, TAGAP, BCL11B, APOD, NECAP2, FLNA, TSPAN14, SLA, FIBIN, SLC45A3, SPOCK2, CCR7, SESTD1, RTN4R, ABCC9, FABP5, HABP4, MAP6, MCM5, PGM5, C1orf162, GM2A, LY6H, CCRL2, ARHGEF9, C14orf132, FUCA1, WNT11, CASQ2, STK38L, KCNQ1, FCHO1, PDE1C, CASQ1, CYBC1, RCAN3, ARID5A, B3GNT5, PLA2G15, JPH4, MREG, CRABP2, APOL6, FSCN1, TNFRSF14, LGALS2, ASIC4, SLC19A2, NRXN3, CSRNP1, YAP1, TBX21, ASGR2, GALNT5, C16orf89, PITX1, DTX3L, PYDC1, TTLL7, MMP25, CTSC, CARD9, TRPV2, PARM1, CIITA, IL18, C2, NAPSA, SLC2A5, MOXD1, TRIM58, PNOC, CD83, ITM2A, CPNE5, PLXDC1, ARHGDIB, FLI1, CD8A, NUP210, RAB38, SLC29A3, SH3BGRL3, PKD2L1, WAS, MT1H, PCDH20, PLEK2, NEXN, LMCD1, RUNX2, ALKAL2, ETNK2, MX1, DEF6, LILRA4, TENT5B, TNFSF13B, TRAF3IP3, ADAMTS4, PROM2, ITGAX, JPT1, LILRB4, MYO1G, ATP6V0A1, ANGPTL1, VLDLR, FOLR2, AEBP2, RYR3, SLC17A9, HLA-E, PALLD, ALOX5AP, FAM20A, MILR1, TCF7, AIM2, JAK3, PLD2, JAKMIP2, RCAN2, PCYOX1L, STAC, PMAIP1, SCARA5, SAPCD1, PSAP, CAP2, DCSTAMP, TMEM86A, FGR, MOB3A, MARCKS, PLXNB1, RBMS3, PCP4, JPH2, SLC24A3, HIVEP3, MRC1, SNURF, GPR84, ASAH1, NFKBID, PBX4, SAMD9L, FRMD4B, HLA-DMA, SYPL2, LY96, ITGB1BP2, STAC2, CD300A, NFIL3, NCKAP1, PODXL, BIN2, NECTIN2, RECQL4, POU2AF1, MYOZ1, IL21R, PAQR5, SLC43A2, RHEBL1, SCIN, CMIP, NRROS, PTX3, CD5, CXCL5, KCNJ8, RIMKLB, GGA1, PLEKHB2, MAP2, GAA, TREM2, PCSK5, CD36, MPEG1, GPR20, GPX3, C1QTNF6, SCARA3, HK3, CYTH4, CCL13, COLEC12, CD180, CLIC4, OSCAR, RAP1GAP, PNMA8A, SPARCL1, PLIN2, PERP, IFIT1, TCAP, MYH11, PACSIN1, PRRX2, IL17D, CPVL, RSAD2, ITGAM, SLC38A7, ACADL, TMEM273, H1-4, HAS1, CYTIP, ZNF831, CILP, KCNIP3, LAPTM5, NRK, IFFO1, TMEM79, RUBCNL, GALNT17, MS4A4A, PPARG, VIT, RALA, AQP9, PTPN7, MTSS1, SLC1A3, RYR2, NT5DC3, HEYL, RNF130, ASPHD1, C11orf96, LYPD1, MAP3K14, S1PR3, CRISPLD2, SAA2, CST6, P2RX4, CALD1, CXCL1, SPAG16, HSPB8, ADH1B, PDE5A, ADAMTS14, DAPP1, TMEM74B, SFRP1, AP1B1, CFP, MYLK, PFKFB4, STRA6, NOX4, AOX1, GZMB, MSH5, RPS6KA1, CRTAM, FGFRL1, NSUN7, PPIF, FBXL16, PRKAA2, MYBPC3, PTPRC, CSDC2, PLEKHO2, IRF7, GAS2L3, COLGALT1, SORBS1, PRKCD, GALNT16, FAM110A, STAB1, AGRP, SH3BGR, PDE4D, GPRC5A, BEX2, MT2A, CAND2, BID, YAF2, CLEC11A, GMIP, CAMK2N1, HENMT1, QPRT, SKAP1, IGFLR1, ABCB5, DIO3, MSR1, THEMIS2, TGFBI, MICB, C3orf70, HLA-DPB1, CCR1, ARL4C, MT1B, SULT1A4, MMP12, PIK3CD, REEP4, HLA-B, UNC13D, CD163, PDXK, NAGPA, BTN3A1, SLC16A5, PTPRJ, CHI3L1, DDX60L, CNNM4, SCRG1, RASGRP1, FILIP1, VAV1, LRRC2, PARVB, UNC13C, H1-1, IGSF6, APOE, DENND2D, LGALS9C, LIPA, RNF44, GPR162, ST3GAL6, HPSE, SYTL1, SLC26A11, IFIH1, IL6, DAB2, ADRB2, CXCL16, SLC39A14, PPBP, CA12, TSPAN11, NME8, GZMA, LGMN, WEE1, FGD2, CD96, GAREM1, PLCE1, RINL, ARHGAP27, ID1, DRAM1, SDS, ARHGAP9, EGR2, ZMIZ2, SLC31A2, NOD2, FCRL5, MAP3K7CL, LPAR1, CLEC10A, CXCR2, TTYH3, TMEM266, FOXS1, TLR2, COL3A1, BBC3, VNN1, PRAG1, GAL3ST4, PLEKHS1, SYK, CXCR6, REP15, RIPK4, PCOLCE2, GPR179, CYBB, NUAK2, TCEAL5, NDE1, NIBAN1, DLG3, CNTN3, TBXAS1, ZDHHC12, FMNL1, WDR81, ITGB2, MAP3K1, DENND1C, SACS, NTF3, HBG1, HLA-DQA2, PRICKLE1, FCER1G, RGL4, ADH5, HSPB2, IL10, MPZL3, FBXO2, WASF3, CD3G, BCL11A, TNNI2, FCGRT, NDST1, SEMA3D, IDH1, HILPDA, ATF5, TSPAN33, COMMD9, AKR1B1, SUSD1, SERPINA1, CDCP1, TLR4, FERMT2, C6orf62, SIPA1, WDR62, NBEAL2, SELENOM, SRL, PLCG2, SGCA, CTSS, C5AR1, CCL18, MYBPH, RNASE1, HSPB3, FAM78A, GLB1, RAP2B, HCST, DPP7, ZFAND1, TMEM176B, NHERF1, ITGB7, GAL, CCNB2, DBP, CBLN3, MS4A6A, PTGS1, ABCA7, TNFRSF25, MKNK1, VSIG4, HBD, TEAD3, EGFR, DCANP1, RIPOR2, GCHFR, NAP1L5, NICOL1, NFYB, PSMB10, SELL, SLC39A11, TYROBP, LARP1B, NFIX, TMEM47, PPP1R12A, SLCO2B1, SLC8B1, VNN2, ANGPTL5, COL1A1, ADA2, DNAJB5, MARCO, NDOR1, MT1A, SLC7A7, LPXN, KRTAP6-3, CARTPT, NET1, VAC14, NFAM1, ITGA4, F13A1, CACNA2D4, C1QB, ACKR1, GBP5, PLXND1, NALCN, MT1M, RNF152, ALDH1B1, LMNTD2, FBLN1, SLC16A7, COL10A1, MAP3K20, DOK3, BICC1, PATL2, PARP10, NTRK3, SLC2A9, STEAP3, SH3KBP1, GNAI1, RHEX, SERPINA3, CAMK2G, IRAG1, ACTA1, LDB3, ROCK2, OTULINL, IQGAP3, TACC2, DCN, GCNT1, CRYBB1, SCD, LAIR1, TC2N, TNFSF13, GADD45G, H2AC19, SVIL, ACKR3, S1PR4, ATP6AP1, C16orf54, HSPB7, LILRB2, NFE2, SLC25A4, RNF149, ST8SIA4, GNPTAB, KANK1, SLC46A1, LYN, TFEC, PILRA, OASL, PARP4, COL15A1, SH2D1A, TFPT, TUBB3, FERMT3, HMGA1, IL2RB, FASLG, G0S2, AP1G2, VGLL3, NFIB, IRF8, WNK2, CADM1, FBLN5, BCHE, TNS1, LAYN, C1QTNF7, HLA-DQA1, PLA2G7, MAFB, SASH3, KIAA1549L, GPR34, TPSAB1, RASGRP4, RHBDF2, VAV3, FHOD1, MYO18B, LLGL2, ST14, LONRF2, P2RY8, IRAG2, CDC50B, PECAM1, RRAS2, IFI27, BATF, ACTBL2, XAF1, DOCK2, TMEM37, SAMSN1, BST2, PHAF1, CD109, SIRPB2, SHC4, MYCL, OGFRL1, TNFAIP2, SAMD3, PPARGC1B, ZBTB16, BATF2, CAPG, GIMAP2, LIG1, CORO1A, DNAJC5B, CYTH1, TRPM2, GSTA2, ADGRE2, DUSP18, ZGLP1, CTSH, SLC37A2, ZNF385D, ADTRP, TACC3, SOWAHD, PIF1, TSPAN8, DIRAS1, IGFBPL1, GRP, SAP25, NFE2L3, MFSD1, CCR5, ATG16L2, ATP6V0D2, CKS2, LMOD1, PARP14, LSP1, LST1, C12orf75, LTB, TMEM106A, APOBEC3A, GNAZ, OAS3, RBM47
Column: mmc2.xlsx-Table_S2_R2_8_GSE100927_DEG_all-Table_S2_The_differentially_expressed_genes_in_dataset_GSE100927

Genes (7): CA12, RPS6KA1, TREM2, TYMS, IFI27, ACP5, TP53I3
Column: mmc3.docx-0-Table_S3_The_chemicals_target_the_shared_genes_in_Comparative_Toxicogenomics_Database; mmc4.xlsx-R1_5_cutoff_sen_sep-Unnamed_4

Paper: PMC11334902
